Gene lists read by software from the paper's tables and supplementary files (Rummagene). Names were converted to human gene symbols, whatever the organism studied; row order is not kept.

Genes (17): NOS2, LRRC7, IL23A, TNIP1, RIGI, LCE3D, IL12B, IL13, ERAP1, ZNF365, TNFAIP3, UBAC2, KLRK1, FUT2, IL23R, TRAF3IP2, IFIH1
Column: GEPI-44-841.nxml--Genes
Caption: from psoriasis GWAS with KEGG, Transfac, GO (BP) and MERGED annotations separately and inspected **1**  Results of reweighted analysis of psoriasis GWAS data for 18 known psoriasis associated SNPs using four different annotation setsHLA‐CIL12BIL13TNIP1TRAF3IP2IL23RIL23ATNFAIP3DDX58KLRK1FUT2IFIH1NOS2LCE3DZNF365UBAC2LRRC7ERAP1

Paper: PMC7116354
